Paper: PMC7539462
Gene lists read by software from the paper's tables and supplementary files (Rummagene). Names were converted to human gene symbols, whatever the organism studied; row order is not kept.

Column: 12967_2020_2552_MOESM1_ESM.xlsx-Table_S4-Table_S4_Genes_positively_correlated_with_risk_score_in_GBM_in_TCGA_and_CGGA
Caption: from glioma patients was acquired from The Atlas of Noncoding RNAs in Cancer (TANRIC) [**1**]  Additional file 1. Table S1. Clinical and molecular information of glioma cases included in this study. Table S2. 149 PMT-related lncRNAs in four modules. Table S3. The distribution of clinical and molecular charateristics between high- and low-risk groups. Table S4. Genes positively correlated with risk score in GBM in TCGA and CGGA
Genes (291): ABHD11 ACAP1 ACCS ADM AEBP1 AGA AIFM2 AKIP1 ALDH3B1 ALDOA ALG1 ANG ANKRD37 ANXA1 ANXA2 ANXA4 ANXA5 AP1S3 AP4M1 ARHGAP18 ARPC1A ARSD ARSJ ASL B3GAT3 B3GNT5 B3GNT9 BACE2 BCL3 BCL7B BET1L BHLHE40 BIRC3 BLVRB BRI3 C1RL CARD19 CASP4 CASP8 CAST CATSPER1 CAVIN1 CCDC24 CCR10 CD151 CD44 CD58 CD99 CEBPD CEP112 CFAP119 CFAP96 CHI3L1 CHID1 CHL1 CHST12 CHST2 CHST6 CLCF1 CLDN1 CLEC18B CLEC5A CLIC1 CMTM3 CNPY4 COPZ2 CPQ CTBS CTF1 CTSA CYB561 CYREN CYSTM1 DBNL DCTD DIRAS3 DNAAF5 DNAJC22 DNAJC30 DPY19L1 DPYD DRAM1 DRG2 DUSP3 DYNLT3 EFEMP2 EGF EMP3 EOLA1 EPS8L2 ERLIN2 ERMAP EVA1C F3 FAH FAM174A FAM20C FAM3C FAM50B FAS FBXO17 FCGR2B FCHSD1 FES FGFRL1 FGGY FKBP9 FNDC11 FNDC4 FOSL1 FSTL3 FURIN G6PC3 GALNS GALNT11 GGACT GLB1 GLB1L GLT8D1 GNA12 GPR157 GPR3 GSAP GSTK1 HDHD3 HEBP1 HEXA HEXB HFE HIVEP3 HMGCL HRH1 HSD3B7 HSPB1 HTRA1 ICAM1 IFT22 IL15 IL7 IQGAP1 IRAK2 IRX5 ITGB5 KCTD11 LCTL LDHA LGALS1 LIAT1 LIF LITAF LOX LRRFIP1 MAF MAFF MAFK MALSU1 MAP1LC3A MAP2K3 MAP3K6 MAST4 MCUB MED10 METRNL METTL23 MFSD1 MGAT4B MGST1 MICALL2 MNMIP1 MORN3 MSN MYCBPAP MYL12A NAGLU NFKBIZ NMNAT3 NMRAL1 NOL3 NRCAM NTAN1 ORAI3 OSBPL3 OSMR P3H2 PAM PARVA PIGB PIGV PIR PKM PLAUR PLK3 PLOD2 PMP22 PNPLA4 PODNL1 POGLUT3 POLD4 PPCS PPM1J PRDX6 PRSS36 PTPMT1 PTPN7 QNG1 RAB36 RABGEF1 RAC1 RBKS RBM47 RBPMS REXO2 RGN RIC8A RIN1 RNF135 RNH1 RPL3L RRAS S100A10 S100A16 SDC4 SERPINB1 SERPINB6 SERPINE1 SGMS2 SIAE SIRT3 SLC16A3 SLC17A9 SLC25A20 SLC2A10 SLC2A3 SLC35G2 SLC39A13 SLC43A3 SLC4A3 SLC66A3 SMIM3 SMPD1 SNX10 SNX21 SOCS3 SPAG4 SPATA33 SPATS2L SPDYE3 SQSTM1 SSC4D SSH3 STEAP3 SUMF1 SWAP70 SYTL2 TAGLN TAGLN2 TCTA TCTN1 TCTN2 TEX26 TICAM2 TMBIM1 TMED4 TMED9 TMEM107 TMEM150A TMEM234 TMEM255B TMEM35B TMEM71 TNFRSF12A TNFRSF1A TOM1L1 TOMM7 TPP1 TRADD TRIP6 TSLP TSPAN4 TTC12 TUBA1C TXNDC11 UPP1 VAMP5 VASN VENTX VIM VMP1 VWA5A ZDHHC1 ZDHHC4

Column: 12967_2020_2552_MOESM1_ESM.xlsx-Table_S4-Unnamed_5
Genes (2494): A2M ABCA6 ABCA7 ABCB5 ABCC1 ABCC3 ABCD1 ABHD11 ABHD14B ABHD15 ABHD16B ABITRAM ABL2 ABRACL ACAA2 ACAP1 ACBD3 ACCS ACHE ACOT12 ACOT9 ACP2 ACP3 ACP6 ACSS3 ACTA2 ACTB ACTG1 ACTL10 ACTN1 ACTN4 ACTR3 ADAM12 ADAM32 ADAM8 ADAM9 ADAMTS1 ADAMTS12 ADAMTS2 ADAMTS9 ADAMTSL1 ADAMTSL4 ADAP2 ADGRA2 ADGRE1 ADGRE2 ADM ADPGK ADPRH ADPRS ADRB3 ADSS2 AEBP1 AEN AFAP1L1 AFP AGA AGPAT2 AHI1 AHNAK2 AHR AIDA AIF1 AIFM2 AIRE AK4 AKAP12 AKAP8 ALDH1A3 ALDOA ALG1 ALG12 ALG2 ALG3 ALG5 ALG8 ALKBH3 ALKBH5 ALOX5 ALOX5AP ALPK2 ALPK3 ALS2CL AMDHD2 AMIGO3 ANGPT1 ANGPTL4 ANKHD1-EIF4EBP3 ANKK1 ANKRD33 ANKRD42 ANO1 ANO9 ANPEP ANXA1 ANXA2 ANXA2R ANXA4 ANXA5 AOX1 AP1S2 AP1S3 AP2S1 AP3S1 AP4M1 AP5Z1 APEH APLF APLN APOA2 APOBEC3B APOBEC3C APOBEC3D APOBEC3F APOBEC3G APOBR APOL1 APRT AQP5 AQP9 ARAP1 ARAP3 AREG ARF4 ARF6 ARHGAP10 ARHGAP15 ARHGAP18 ARHGAP26 ARHGAP27 ARHGAP29 ARHGAP30 ARHGAP4 ARHGAP45 ARHGAP9 ARHGDIA ARHGDIB ARID3A ARID5A ARL1 ARL11 ARL14EPL ARL4C ARL6IP4 ARMC10 ARMC9 ARPC1A ARPC1B ARPC5 ARRDC3 ARRDC5 ARSA ARSD ARSJ ARSK ARSL ASL ASTE1 ATF5 ATG4A ATL3 ATOSB ATP10D ATP13A3 ATP1B3 ATP2A3 ATP5MC3 ATP5PD ATP6AP1 ATP6AP2 ATP6V0D2 ATP6V0E1 ATP8B1 ATP8B3 ATR ATXN1 ATXN2L AUP1 AVEN B2M B3GALNT2 B3GNT2 B3GNT5 B3GNT7 B3GNT8 B3GNT9 B4GALT1 B4GALT3 B4GALT5 B4GALT7 B9D2 BACE2 BACH1 BAK1 BATF BATF3 BAX BBOF1 BCAM BCAP29 BCAP31 BCAT1 BCKDK BCL10 BCL2L12 BCL3 BCL7C BDKRB1 BDKRB2 BEST4 BET1 BET1L BFAR BGN BHLHE40 BICC1 BIN3 BIRC3 BLOC1S1 BLVRA BLVRB BLZF1 BMAL2 BNC2 BNIP2 BOLA3 BPI BRI3 BRMS1 BST1 BST2 BTBD19 BTG1 BTG3 BTN2A2 BTN3A2 BUD31 BZW1 C11orf24 C11orf91 C16orf54 C17orf67 C19orf38 C1GALT1C1 C1QA C1QB C1QTNF1 C1QTNF6 C1R C1RL C1S C1orf162 C1orf174 C1orf54 C2 C2orf66 C3 C3orf38 C3orf52 C5AR1 C5AR2 C5orf15 C5orf46 C6orf132 C6orf141 C6orf62 C8orf58 C8orf76 CA12 CA13 CA9 CABP4 CACNA2D4 CADM1 CALD1 CALHM2 CALHM5 CALHM6 CALML4 CALML6 CALR CALU CAMK1 CAMP CAP1 CAPG CAPN11 CAPN12 CAPN8 CAPZA1 CAPZA2 CARD16 CARD19 CARD6 CARD8 CARD9 CASP3 CASP4 CASP5 CASP6 CASP8 CASS4 CAST CATSPER1 CAV1 CAV2 CAVIN1 CAVIN3 CBFB CBLC CBLN3 CBR3 CC2D1B CCDC102A CCDC12 CCDC121 CCDC122 CCDC125 CCDC137 CCDC152 CCDC24 CCDC47 CCDC57 CCDC61 CCDC71 CCDC71L CCDC8 CCDC86 CCDC9 CCIN CCKAR CCL2 CCL23 CCL26 CCL27 CCN1 CCN2 CCN4 CCNL1 CCNYL1 CCR1 CCR2 CCR4 CCR7 CD151 CD163 CD164 CD1A CD1C CD1D CD226 CD248 CD276 CD2AP CD300A CD300C CD300E CD300LB CD300LF CD302 CD40 CD44 CD47 CD48 CD5 CD52 CD55 CD58 CD63 CD68 CD69 CD7 CD70 CD72 CD80 CD86 CD93 CDC37 CDC42EP5 CDCP1 CDH11 CDH2 CDH6 CDK10 CDK13 CDK3 CDK7 CDKN1A CDR2 CDX1 CEACAM4 CEBPD CELSR1 CEMIP2 CEP112 CEP20 CEP41 CEP43 CEP89 CERT1 CFAP119 CFAP96 CFB CFH CFI CFL1 CFLAR CFP CGAS CHCHD3 CHCHD7 CHD1 CHI3L1 CHI3L2 CHKB CHL1 CHLSN CHMP2A CHMP4C CHPF CHPF2 CHPT1 CHRDL2 CHST12 CHST14 CHST2 CHSY1 CHSY3 CIDEB CIMAP1C CIROZ CISH CITED2 CKAP4 CLCF1 CLDN1 CLDN23 CLDN4 CLEC10A CLEC11A CLEC18B CLEC2B CLEC4D CLEC5A CLEC6A CLEC7A CLIC1 CLIC3 CLIC4 CLN5 CLPTM1L CMC1 CMTM3 CMTM6 CMTM7 CMYA5 CNIH3 CNN1 CNN2 CNNM4 CNOT1 CNOT11 CNOT12 CNPY4 COL13A1 COL16A1 COL1A1 COL1A2 COL24A1 COL3A1 COL4A1 COL4A2 COL5A1 COL5A2 COL6A1 COL6A2 COL6A3 COL7A1 COL8A1 COL8A2 COLGALT1 COPG1 COPS6 COPZ2 COQ10B COQ2 COTL1 COXFA4L2 CP CPA4 CPD CPQ CPVL CPXM2 CRACR2A CRACR2B CRB2 CREB3L1 CREB3L2 CREG1 CRIP1 CRISPLD2 CROT CRTAP CRYZ CSF2RB CSF3 CSF3R CSNK1D CSNK1G2 CST7 CSTA CSTB CTBS CTCFL CTF1 CTHRC1 CTNNA1 CTNNB1 CTSA CTSB CTSC CTSD CTSL CTSS CTSZ CTTN CUL7 CXADR CXCL1 CXCL14 CXCL16 CXCL3 CXCR4 CXorf38 CYB561 CYB561D2 CYB5R1 CYB5R4 CYBA CYBRD1 CYP1B1 CYP2R1 CYP2S1 CYP4V2 CYREN CYSTM1 CYTH4 CYTIP DAP DAPK3 DCBLD1 DCBLD2 DCDC2B DCPH1 DCPS DCSTAMP DCTD DCUN1D3 DDB2 DDIT3 DDOST DDTL DDX41 DDX60L DEF6 DEGS1 DENND1C DENND2D DENND3 DENR DEPP1 DERL2 DERL3 DESI2 DHRS3 DHRSX DLC1 DMRTA2 DNAAF5 DNAJB1 DNAJB11 DNAJB6 DNAJB9 DNAJC10 DNAJC2 DNAJC21 DNAJC22 DNAJC25 DNAJC3 DNASE1L1 DNASE2 DNMT3A DNPEP DNTTIP1 DNTTIP2 DOCK6 DOK1 DOK2 DOK3 DOK5 DPAGT1 DPCD DPH3 DPM1 DPP4 DPP9 DPY19L1 DPYD DRAM1 DRAP1 DRG2 DSE DST DTX2 DTX3L DTYMK DUS1L DUSP1 DUSP22 DUSP23 DUSP3 DUSP4 DUSP5 DUSP6 DYNLT3 DYNLT4 DYRK3 DZIP1L E2F4 EAF1 EARS2 ECE1 ECE2 ECHDC2 EDA2R EDEM1 EDEM2 EDEM3 EFEMP1 EFEMP2 EFNA4 EFNB2 EGLN2 EHBP1L1 EHD2 EID3 EIF1AD EIF2S2 EIF2S3 EIF3B EIF3I EIF4A1 EIF4E2 EIF4G2 ELANE ELK3 ELL ELL2 ELL3 ELMOD2 ELOVL6 EMB EMC3 EMILIN1 EMILIN2 EMP1 EMP2 EMP3 ENG ENO1 ENPEP ENTHD1 ENTPD7 EPAS1 EPCIP EPDR1 EPHA1 EPHA2 EPHA3 EPHB4 EPHX3 EPN1 EPS15L1 EPS8 EPS8L2 ERCC1 ERGIC1 ERGIC3 ERI1 ERICH1 ERICH4 ERN1 ERO1A ERP29 ERP44 ERRFI1 ESPNL ESR1 ESYT1 ESYT2 ETF1 ETHE1 ETV3L ETV5 ETV6 ETV7 EVA1B EVA1C EVC EVC2 EXOC3L1 EXOC3L4 EXOSC3 EXOSC9 EXT1 EXT2 EYA4 F11R F13A1 F3 FABP5 FADD FAF2 FAH FAM110C FAM114A1 FAM114A2 FAM167B FAM174C FAM209A FAM209B FAM20A FAM20C FAM43B FAM78B FAM86B1 FAM86B2 FANCF FANK1 FAP FAS FASLG FBLN7 FBN1 FBP1 FBRS FBXL12 FBXL13 FBXL8 FBXO4 FBXO6 FCER1G FCGBP FCGR2A FCGR2B FCGR3A FCGR3B FCGRT FCHSD1 FCN1 FDX1 FEM1C FER1L5 FERMT3 FFAR2 FGFR1 FGR FHIP1A FHL2 FHL3 FHOD1 FKBP10 FKBP11 FKBP14 FKBP1A FKBP7 FKBP9 FLNA FLNC FLOT1 FMNL1 FMOD FN1 FNDC11 FNDC3B FNDC4 FOSL1 FOSL2 FOXC1 FOXC2 FOXL1 FOXS1 FPR1 FPR2 FPR3 FRMD3 FRMD8 FRRS1 FSCN2 FSIP1 FSTL1 FSTL3 FTH1 FTL FUCA1 FUCA2 FURIN FUT4 FUT7 FXYD5 FYCO1 FZD1 FZD10 FZD5 FZD7 G0S2 G6PD GADD45A GALM GALNS GALNT12 GALNT2 GALNT3 GALNT4 GALNT5 GAPDH GAPT GATA6 GATAD1 GBE1 GBP1 GBP3 GCC1 GCH1 GCKR GCLM GCNT1 GDF15 GEMIN7 GET4 GFPT2 GGACT GGCT GGCX GGN GIMAP2 GINS4 GIT2 GJB2 GJD3 GLA GLB1 GLIPR1 GLMP GLRX GLT8D1 GLYCTK GMFG GMPPA GMPPB GMPS GNA15 GNAI2 GNAI3 GNAT2 GNB2 GNG11 GNG5 GNL2 GNRH1 GNS GOLGA2 GOLGA3 GOLGA4 GPA33 GPATCH2 GPBAR1 GPC4 GPI GPNMB GPR108 GPR141 GPR152 GPR157 GPR183 GPR3 GPR31 GPR55 GPR65 GPR84 GPRC5A GPRIN3 GPX1 GPX7 GPX8 GRB10 GRIN3B GRN GRPEL2 GRWD1 GSAP GSDMD GSTK1 GSTO1 GTF2E2 GTF2H2C_2 GUCY2C GUSB GXYLT2 GYS1 H1-2 H2AJ H2BC12 H3C8 H4C16 H4C6 HAAO HACD4 HAPLN3 HAPSTR1 HAVCR2 HBEGF HCCS HCLS1 HCST HDAC1 HDAC3 HDAC7 HDHD3 HEATR3 HEBP1 HEBP2 HELQ HEPHL1 HERPUD1 HES1 HEXA HEXB HEYL HGF HGSNAT HIC1 HILPDA HIVEP3 HK2 HK3 HLA-A HLA-B HLA-DOB HLA-DPA1 HLA-DRB1 HLA-E HLA-F HLX HM13 HMCN1 HMGA2 HMGCL HMGXB3 HMOX1 HNF4G HOXA1 HOXB2 HOXB6 HOXB7 HOXD10 HOXD11 HPS1 HPS3 HPX HRH1 HS2ST1 HS3ST3A1 HS3ST3B1 HSBP1L1 HSD17B2 HSD3B7 HSH2D HSP90B1 HSPA1A HSPA1B HSPA5 HSPA6 HSPB1 HSPB6 HSPBP1 HSPE1 HSPG2 HTATIP2 HTRA3 HUS1 HYCC1 IAH1 IBSP ICAM1 ICAM3 ICAM4 ICMT IER2 IER3 IER3IP1 IER5 IER5L IFI16 IFI30 IFITM2 IFITM3 IFNAR1 IFNB1 IFNE IFNGR2 IFRD1 IFRD2 IFT22 IFT57 IFT74 IGF2R IGFBP2 IGFBP3 IGFBP4 IGFBP5 IGFBP6 IGFBP7 IGFLR1 IKBIP IL10 IL10RB IL13RA1 IL13RA2 IL17RA IL17RC IL18R1 IL18RAP IL1R1 IL1RN IL27 IL27RA IL2RA IL2RB IL2RG IL32 IL4I1 IL4R IL6 IL7 IL7R IL9R ILK IMPA2 IMPDH1 ING2 INSIG2 INSRR INTS6 INTU IPO4 IQGAP1 IRAK2 IRAK3 IRF1 IRF2 ISG20 ITGA1 ITGA11 ITGA3 ITGA4 ITGA5 ITGA7 ITGAM ITGAX ITGB1 ITGB2 ITGB3 ITGB5 ITGB7 ITPKC ITPR3 ITPRIPL2 IVNS1ABP JAK3 JAKMIP2 JAML JHY JKAMP JMJD8 JOSD2 JUN JUNB KANK2 KATNA1 KBTBD2 KCMF1 KCNE1 KCNE3 KCNE4 KCNJ15 KCNJ8 KCNK15 KCNK6 KCNN4 KCP KCTD10 KCTD11 KCTD14 KCTD9 KDELR1 KDELR2 KDELR3 KHNYN KIAA0825 KIAA1217 KIF16B KIF26B KIRREL1 KIRREL2 KISS1R KLF10 KLF16 KLF17 KLF5 KLHDC7B KLHL21 KLHL30 KLHL36 KMO KMT5A KRABD3 KRT18 KRT7 KRT75 KRT80 LACTB LAIR1 LAIR2 LAMA1 LAMA2 LAMA4 LAMA5 LAMB1 LAMB2 LAMB3 LAMB4 LAMC1 LAMC3 LAMP3 LAMTOR2 LAP3 LAPTM4A LAPTM5 LARP1B LATS1 LATS2 LBP LCA5L LCP1 LCP2 LDAF1 LDLR LDLRAD2 LEF1 LEMD1 LENG1 LENG9 LEPROT LGALS1 LGALS12 LGALS3 LGALS3BP LHFPL2 LIF LILRA6 LILRB3 LIMK2 LIMS1 LIPN LITAF LLPH LMAN1 LMAN2 LMF2 LMNTD2 LOX LOXL1 LOXL2 LOXL3 LOXL4 LPCAT1 LPXN LRCH4 LRGUK LRMDA LRP1 LRP10 LRPAP1 LRRC15 LRRC2 LRRC25 LRRC32 LRRC59 LRRC69 LSM10 LSM12 LSM5 LSP1 LTB LTBP2 LTBP3 LTBR LTV1 LURAP1L LY75 LY9 LY96 LYN LYPD3 LYPLA2 LYSMD3 LYVE1 LYZ LZTS1 M6PR MACC1 MAFB MAFF MAFK MAGOH MAGT1 MAK16 MALSU1 MALT1 MAML3 MAN1A1 MAN1C1 MAN2B1 MANBA MANF MAP1LC3C MAP2K3 MAP3K20 MAP3K6 MAP3K8 MAP4K1 MAPK13 MAPKAPK2 MARCO MARVELD1 MAT1A MATN4 MBD1 MBD2 MC1R MCAM MCFD2 MCL1 MCOLN1 MCOLN2 MCTP2 MCTS1 MCUB MDFIC MDK MEAK7 MED10 MED14 MED7 MEDAG MEFV MEI1 MELTF MEOX2 MESD METRNL METTL27 MFSD1 MFSD12 MFSD6L MGAM MGARP MGAT1 MGAT2 MGAT4B MICA MICAL2 MICALL2 MICB MICOS10 MINDY4 MIOS MITD1 MKNK2 MLEC MLKL MLX MMADHC MME MMP11 MMP14 MMP19 MMP2 MMP9 MNDA MNMIP1 MOB1A MOB3A MOB3C MOCOS MORC4 MOXD1 MPV17 MPZL2 MR1 MRC1 MRC2 MRGBP MRM2 MROH9 MRPL17 MRPL22 MRPL32 MRPL36 MRPS12 MRPS15 MS4A4A MS4A6E MSANTD3 MSC MSN MSR1 MSRB1 MT1A MT1E MT1G MT1H MT1M MT2A MTCP1 MTFP1 MTHFD1L MTHFS MTMR11 MUC12 MUL1 MVP MXRA5 MXRA7 MYADM MYBPC3 MYBPH MYCBP MYCBPAP MYDGF MYH9 MYL12A MYL12B MYL6 MYL9 MYO1B MYO1E MYO1F MYO1G MYO7A MYO9B MYOF NAA15 NAAA NAB2 NADSYN1 NAGA NAGLU NAGPA NAGS NAMPT NANP NANS NAT1 NBEAL2 NCF1 NCF2 NCF4 NCLN NCOA7 NCSTN NDEL1 NDRG1 NDUFC1 NDUFV3 NECTIN2 NECTIN4 NEDD9 NEK6 NEK8 NEMP2 NEU1 NFAM1 NFE2L1 NFE2L3 NFIL3 NFKB1 NFKB2 NFKBIE NFKBIZ NGLY1 NHSL3 NIBAN1 NIBAN2 NID2 NIP7 NKAP NKG7 NKX3-1 NLRC4 NLRP1 NMI NMNAT3 NMRAL1 NMUR1 NNMT NOAZFP NOCT NOD1 NOD2 NOL3 NOM1 NOP10 NOP16 NOPCHAP1 NOTCH3 NPAS2 NPC1L1 NPC2 NPEPL1 NPHP1 NPL NPLOC4 NPM1 NQO1 NQO2 NR2F6 NRBP1 NRIP1 NRP1 NRP2 NSUN5 NSUN7 NT5E NTAN1 NUAK2 NUCB1 NUCB2 NUDT16 NUDT19 NUFIP2 NUGGC NUMBL NUP37 NUP98 NUS1 NXF3 NXT1 OAF OAZ1 OCEL1 OCSTAMP ODF2L OGFR OLFML2B OLFML3 OPA3 OPLAH OPN3 OR10AD1 OR51E1 ORAI1 ORAI3 ORM2 ORMDL2 OSBPL10 OSBPL3 OSCP1 OSER1 OSM OSMR OST4 OSTC OSTF1 OSTM1 OTUD4 OTULIN OXER1 P2RX1 P2RX4 P3H1 P3H2 P3H3 P3H4 P4HA1 P4HA2 P4HB PABPC1L PADI1 PAGR1 PALLD PALM3 PAM PAPPA PAPPA2 PAPSS2 PARP12 PARP15 PARVA PARVB PARVG PAWR PAX8 PBDC1 PCDH18 PCED1B PCGF1 PCK2 PCMT1 PCOLCE PCOLCE2 PCSK1 PCSK5 PCSK7 PDAP1 PDCD1 PDCD1LG2 PDCL3 PDE12 PDE3A PDE6G PDF PDGFC PDGFRB PDGFRL PDIA3 PDIA4 PDIA5 PDIA6 PDLIM1 PDLIM3 PDLIM4 PDZK1IP1 PECAM1 PELO PERM1 PERP PEX13 PFKFB4 PFN1 PGAP6 PGGHG PGGT1B PGK1 PGLYRP1 PGM2 PGPEP1 PHETA2 PHKA2 PHKG2 PHLDA2 PHLDA3 PHLDB3 PHTF1 PI3 PI4K2B PIAS3 PIEZO1 PIGB PIGT PIK3AP1 PIK3CD PIK3R6 PILRA PILRB PIM2 PIM3 PIN4 PINLYP PITX1 PKD2 PLA2G15 PLA2G2A PLA2G2C PLA2G4A PLA2G5 PLA2R1 PLAAT2 PLAU PLAUR PLBD1 PLD3 PLEK PLEK2 PLEKHA3 PLEKHA4 PLEKHG1 PLEKHN1 PLIN2 PLK3 PLOD1 PLOD2 PLOD3 PLP2 PLPP5 PLSCR1 PLSCR3 PLTP PLXDC1 PLXNA1 PLXNA3 PLXNB2 PLXND1 PMAIP1 PMEPA1 PML PMM2 PMP22 PNKP PNLIPRP3 PNO1 PNP PNPLA2 PODNL1 POFUT2 POGLUT3 POLD4 POLM POLR1D POLR1F POLR2L POM121C POP4 POPDC2 POR POU2AF1 POU2F3 PPCDC PPCS PPIA PPIB PPIC PPM1J PPM1M PPP1CA PPP1R15A PPP1R18 PPP1R35 PPP1R3B PPP3CC PPP4C PPP6R1 PRDM1 PRDX4 PRDX6 PREB PRELID3B PRF1 PRG2 PRICKLE3 PRKAG3 PRKCD PRKCSH PRKRIP1 PRMT6 PROCR PROS1 PRPF31 PRPS2 PRR13 PRR15 PRR16 PRR5 PRRC1 PRRX2 PRSS23 PRXL2C PSD4 PSENEN PSMA2 PSMA7 PSMB1 PSMB10 PSMB2 PSMB8 PSMB9 PSMC2 PSMD12 PSMD5 PSMD7 PSMD8 PSMD9 PSME2 PSME4 PSRC1 PTCHD4 PTGER2 PTGER4 PTGES PTGFRN PTGIR PTGR1 PTGS2 PTPN1 PTPN12 PTPN14 PTPN2 PTPN22 PTPN6 PTPN7 PTPN9 PTPRC PTRH2 PTTG2 PTX3 PUM3 PURB PUS10 PWWP2A PXDN PXDNL PXN PYCARD PYGL PYM1 QNG1 QPCTL QSOX1 RAB11FIP1 RAB12 RAB13 RAB17 RAB1A RAB20 RAB27A RAB32 RAB33B RAB34 RAB36 RAB38 RAB3D RAB42 RAB43 RAB44 RAB5IF RAB8A RABEP2 RAC1 RAC2 RAG1 RAI14 RALB RAP1B RAP2B RAPH1 RARRES1 RARRES2 RARS1 RASA2 RASAL3 RASSF3 RASSF5 RBKS RBM3 RBM47 RBM7 RBMS1 RBP1 RBPMS RCAN1 RCAN3 RCC1L RCN1 RCN3 RDH10 RDH5 REEP4 RELB RENBP RER1 RETN REXO2 RFNG RFPL4A RFT1 RFTN1 RFX8 RGN RGS1 RGS14 RGS16 RGS17 RGS18 RGS2 RGS3 RHBDF1 RHBDF2 RHOA RHOC RHOD RHOG RILP RILPL2 RIN1 RINT1 RIOK3 RIOX1 RIPK1 RIPK3 RIPOR3 RNASE2 RNASE3 RNASE4 RNASE6 RNASEL RNASET2 RND3 RNF133 RNF135 RNF14 RNF144B RNF149 RNF181 RNF19B RNF25 RNF7 RNFT1 RNLS RNPEP RNPEPL1 ROR1 ROR2 RPA3 RPA4 RPF2 RPGR RPL39L RPN1 RPN2 RPS27L RPS6KA3 RPS6KB2 RRAD RRAS RRBP1 RRP8 RSPH9 RSRP1 RTCA RTL3 RUFY1 RUNX1 RUNX2 RWDD4 S100A10 S100A11 S100A16 S100A2 S100A4 S100A6 S100A8 S100A9 S1PR3 S1PR4 SAA1 SAA2 SAA2-SAA4 SACK1F SACK1G SALL4 SAMD9L SAMSN1 SAP30 SASH3 SAT1 SBK2 SBNO2 SCNN1B SCNN1G SCO1 SCPEP1 SCYL2 SDAD1 SDC2 SDC4 SDF2L1 SDF4 SDS SEC22B SEC24A SEC24D SEC31A SEC61A1 SEC61B SECTM1 SEL1L3 SELENOM SELENON SELENOS SEMA3A SEMA3F SEPHS2 SERF2 SERPINA1 SERPINA6 SERPINB1 SERPINB6 SERPINB8 SERPINB9 SERPINE1 SERPING1 SERPINH1 SERTAD1 SERTAD3 SESN2 SFT2D2 SGMS2 SGSH SH2B3 SH2D2A SH2D3A SH2D4A SH3BGR SH3BGRL3 SH3PXD2B SH3TC1 SHCBP1 SHFL SHISAL2A SHKBP1 SHOX2 SHQ1 SHROOM3 SIAH2 SIGLEC12 SIGLEC15 SIGLEC5 SIGLEC7 SIGLEC9 SIL1 SIPA1 SIRPB2 SIRT7 SIX5 SKAP2 SKIC2 SLA SLAIN2 SLAMF8 SLAMF9 SLC10A3 SLC11A1 SLC12A7 SLC15A3 SLC15A4 SLC16A1 SLC16A10 SLC16A11 SLC16A13 SLC16A3 SLC16A4 SLC17A9 SLC19A3 SLC1A5 SLC20A1 SLC25A19 SLC25A20 SLC25A24 SLC25A37 SLC25A39 SLC25A43 SLC26A2 SLC26A6 SLC27A3 SLC2A1 SLC2A10 SLC2A3 SLC2A4RG SLC2A5 SLC2A9 SLC30A1 SLC30A5 SLC30A7 SLC31A1 SLC33A1 SLC35A4 SLC35C1 SLC35D1 SLC35E1 SLC35F5 SLC35F6 SLC35G2 SLC36A1 SLC38A6 SLC39A13 SLC39A14 SLC39A7 SLC39A8 SLC41A2 SLC43A3 SLC49A3 SLC4A3 SLC4A7 SLC50A1 SLC5A6 SLC60A2 SLC66A3 SLC67A1 SLC6A6 SLC8B1 SLC9A1 SLFN11 SLFN12 SLFN5 SLPI SMAGP SMARCD2 SMC5 SMCO2 SMIM10 SMIM15 SMIM3 SMO SMPDL3A SMS SNAI1 SNAI2 SNAP23 SNAPC1 SND1 SNED1 SNIP1 SNRPD2 SNTB2 SNX13 SNX33 SNX8 SNX9 SOAT1 SOAT2 SOCS1 SOCS3 SOD2 SOD3 SOST SOX30 SP100 SP140 SP140L SP6 SPAG4 SPATA20 SPATA2L SPATA4 SPATS2L SPCS1 SPCS3 SPDYA SPDYE3 SPHK1 SPI1 SPINK1 SPINT1 SPMIP4 SPOCD1 SPON2 SPP1 SPPL2A SPRED1 SPRED3 SPRY1 SPRY2 SPTA1 SPTY2D1 SQOR SQSTM1 SRA1 SRF SRFBP1 SRGN SRPRA SRPRB SRPX2 SRRM5 SRXN1 SSBP1 SSBP2 SSC4D SSC5D SSH1 SSH3 SSR1 SSR3 ST14 ST3GAL1 ST3GAL2 ST3GAL4 ST6GALNAC4 ST8SIA4 STAB1 STARD3NL STARD4 STARD5 STAT3 STAT5A STBD1 STC1 STEAP1 STEAP3 STIMATE STING1 STK10 STK11IP STK17A STK38 STK40 STMP1 STRA6 STT3A STT3B STX11 STX3 STYXL1 SUCLG2 SUCNR1 SUCO SUMF1 SUSD2 SUSD6 SVIL SWAP70 SWI5 SYAP1 SYCE1L SYDE1 SYNE4 SYNPO SYPL1 TAF10 TAF13 TAGAP TAGLN TAGLN2 TANK TAPBP TASP1 TBC1D10C TBC1D8B TBCA TBL2 TBX15 TBX2 TBXA2R TCAF2 TCEA3 TCEAL9 TCF23 TCIM TCIRG1 TCN1 TCTN1 TCTN2 TDO2 TDP2 TEAD3 TEC TENT5A TERT TES TFB2M TFPI2 TGDS TGFB1 TGFB1I1 TGFB3 TGFBI TGFBR2 TGIF1 TGM2 TGOLN2 THADA THAP4 THAP6 THBD THBS1 THBS2 THBS3 THBS4 THEMIS2 THG1L TICAM1 TICAM2 TIFA TIGD6 TIMM17A TIMP1 TK1 TLCD2 TLCD3A TLDC2 TLE6 TLN1 TLNRD1 TLR1 TLR2 TLR8 TLR9 TM2D2 TM4SF19 TM9SF1 TMA16 TMBIM1 TMCO4 TMED2 TMED3 TMED4 TMED7 TMED7-TICAM2 TMED9 TMEM101 TMEM106A TMEM107 TMEM109 TMEM115 TMEM120A TMEM138 TMEM150A TMEM154 TMEM158 TMEM176A TMEM176B TMEM179B TMEM185B TMEM208 TMEM209 TMEM214 TMEM217 TMEM234 TMEM243 TMEM248 TMEM255B TMEM26 TMEM263 TMEM270 TMEM35B TMEM39A TMEM41A TMEM43 TMEM45A TMEM50A TMEM54 TMEM60 TMEM70 TMEM71 TMEM86B TMEM87B TMF1 TMOD3 TMSB10 TMSB4X TMTC3 TMUB1 TMX3 TNC TNFAIP2 TNFAIP3 TNFAIP6 TNFAIP8 TNFAIP8L2-SCNM1 TNFRSF10A TNFRSF10B TNFRSF10C TNFRSF10D TNFRSF11B TNFRSF12A TNFRSF14 TNFRSF1A TNFRSF1B TNFRSF6B TNFRSF9 TNFSF10 TNFSF13 TNFSF14 TNFSF15 TNFSF4 TNIP1 TNIP3 TOM1L1 TOR1AIP2 TOR1B TOR3A TOR4A TP53I13 TP53RK TPBG TPD52L2 TPM2 TPM4 TPP1 TPRA1 TPRG1 TPSG1 TPST1 TRABD TRABD2B TRADD TRAF3IP2 TRAM1 TRANK1 TRAPPC11 TRAPPC14 TREM1 TREML2 TREML4 TRIAP1 TRIB3 TRIM21 TRIM22 TRIM38 TRIM4 TRIM5 TRIM56 TRIM61 TRIP10 TRIP4 TRIP6 TRPC6 TRPM4 TRPM7 TRPV2 TSHZ3 TSKS TSLIG1 TSLP TSPAN2 TSPAN4 TSPAN9 TSPO TSTD1 TTC12 TTC38 TTC4 TTC7A TTYH3 TUBA1C TUBB6 TULP2 TVP23B TVP23C TWF2 TWIST1 TWSG1 TXK TXLNA TXN TXNDC11 TXNDC12 TXNDC17 TXNDC5 TYK2 TYMP TYROBP TYW1 UAP1 UAP1L1 UBASH3B UBE2D3 UBE2Z UBE3C UBL4A UBQLNL UBXN11 UBXN4 UCN2 UFSP1 UGCG ULBP1 ULBP2 ULBP3 ULK4 UNC13D UNC93B1 UPP1 UQCC5 USB1 USO1 USP15 USP38 USP40 USP53 USP9X UTP15 UTP3 UTS2 VAMP5 VAMP8 VASN VASP VAV3 VDR VEGFC VENTX VILL VIM VKORC1 VMO1 VMP1 VNN1 VNN2 VPS37A VPS37C VSIG4 VSTM1 WAS WDR1 WDR41 WDR53 WDR55 WDR90 WHAMM WIPI1 WNT5A WTIP WWTR1 XBP1 XKR8 XKRX XYLT2 YBX3 YDJC YIF1B YIPF1 YIPF2 YIPF5 YKT6 YTHDF1 YY2 ZAP70 ZAR1 ZBTB42 ZC3H11D ZC3H12A ZC3HAV1 ZC3HAV1L ZCCHC9 ZDHHC1 ZDHHC12 ZDHHC18 ZDHHC5 ZDHHC7 ZFAND2A ZFP36 ZFP36L2 ZFP64 ZFYVE28 ZGPAT ZIC5 ZNF18 ZNF207 ZNF214 ZNF217 ZNF230 ZNF335 ZNF385A ZNF394 ZNF410 ZNF503 ZNF525 ZNF526 ZNF552 ZNF561 ZNF563 ZNF576 ZNF584 ZNF585A ZNF587B ZNF593 ZNF597 ZNF600 ZNF761 ZNF765 ZNF773 ZNF783 ZNF787 ZNF800 ZNG1A ZP1 ZP3 ZRSR2 ZSCAN22 ZSCAN25 ZSCAN5A
